Gene lists read by software from the paper's tables and supplementary files (Rummagene). Names were converted to human gene symbols, whatever the organism studied; row order is not kept.

Genes (124): MBTPS1, AMH, SBF1, SELENOI, DNAJB5, APTX, CREB3, TMEM130, FLOT2, BAHD1, MYH2, RUSC1, CHD5, TECTA, AMOTL2, RTEL1, CFAP251, EXOSC4, DCAF12L2, SRD5A2, ZNF548, KAZN, VANGL2, RPS20, MUC20, CRX, GRIA3, MED24, KCNQ2, SLC2A2, KCTD5, TRIML1, ISOC2, JMJD4, PDE2A, RIN1, COLGALT2, RAB5C, WDR17, SNX22, YIF1B, ERBB2, PPP4R4, SF3B3, RPL32, MUC1, TUBB6, LYNX1, TRPV6, MLC1, COX18, OR2H2, ABCA9, PRR7, RGS12, GRIK2, DHRS11, PAX1, BTBD8, LUZP1, GABRG3, AKR1C2, RANGAP1, NDUFA13, CEP78, SLC12A4, BCAP31, ANKDD1A, C2CD4C, MLPH, U2AF2, PARS2, CSDC2, TEAD4, UBIAD1, LCE2B, SPECC1L, ADAMTS7, SLC2A14, SLC35B2, PRPF31, PRKCZ, DENND1C, UQCC2, SNAP25, SPAG7, RMND5B, ST3GAL4, CILK1, GRIN3A, DOK1, KCNIP3, FASTKD4, PNPLA6, SEC31B, OPALIN, MGAT2, KCTD10, SAMTOR, ADARB1, ADAM15, OPN5, CYC1, DDX19A, GAD1, DIAPH1, FES, HSPA5, AAK1, ARID4B, ARTN, CCNG2, TMPRSS15, LMNA, ZNF479, APOBEC3G, PLOD3, MAGI1, CD200R1L, DNAJC11, FGF1, LIG3, CLCN1, PTF1A
Column: NIHMS800476-supplement-2.docx-0-Description
Caption: for multiple comparisons (FDR<0.05), all of which were upregulated in ov-ob (complete list in **Supplemental Table 2 A**)  Supplemental Tables 2A–D. Global transcriptomic analysis in HUVEC from infants of Ov-Ob vs. Lean mothersA. Top-ranking differentially expressed transcripts in HUVEC from infants of Ov-Ob vs. Lean mothers, based on FDR<0.05 and P<0.05. N=14.B. Top-ranking transcripts whose expression in HUVEC correlates with maternal pre-pregnancy BMI at Pearson R> 0.75 and R<−0.75, P<0.01. These data are shown in heatmap format in Figure 1C. N=14.C. List of 100 most upregulated probes in microarray analysis of HUVEC from infants of overweight-obese vs. lean mothers (N=14), ranked according to log-2 fold-change (ov-ob/lean).D. List of 100 most downregulated probes in microarray analysis of HUVEC from infants of overweight-obese vs. lean mothers (N=14), ranked according to log-2 fold-change (ov-ob/lean)

Genes (236): KRTAP19-1, LPIN2, RPL31, CDH23, MDN1, TMEM14B, EEFSEC, ELP3, RASL12, CDC20B, HYDIN, PEX5, IGF1R, GNAI2, TOX4, TRPM1, CCDC90B, DIAPH1, FUNDC1, PPP5C, PTPN1, REEP6, BCL3, CMPK2, PMEL, CDC42EP4, FBXO41, UNK, IFT52, SF1, GPR174, CREG1, DDX19A, DOK1, TIE1, SNX3, LHX1, ATG3, FRAT1, GABARAPL2, PRKRIP1, NPHP3, PHYH, TMEM130, PAOX, THYN1, SERPINB9, NTMT1, PLD6, TMEM60, FAHD2B, ZCCHC9, CYP1A2, TMEM14C, NXN, HTR1E, SRRT, ZNF527, SNAP25, TAS2R46, ANAPC10, KGD4, XRCC2, SPACA9, BAHD1, ACHE, FADS3, OR4N2, LIN28B, PPM1E, LY6H, ZNF433, CX3CL1, NSA2, GPATCH3, MPLKIP, TMA7, GAPVD1, ARHGDIG, GNB2, PSMB7, KCNJ6, SAP30BP, KLK15, MED27, GALK1, AGR2, FAU, EFNA5, ARHGAP35, YAF2, RAB18, POMP, SYDE1, PTPMT1, KLF7, SERPINE1, PSMG4, MESD, SECISBP2, INTS3, WNT5A, NODAL, ZNF333, TMPRSS15, IDS, ERG, SAPCD2, ALDH1A3, NDUFB6, PHF11, RAPGEF1, SLC12A4, EBF3, HDAC11, DAZAP2, DBNL, DOCK6, CSMD2, ARL6IP5, ATXN2L, ASPNAT, CFAP65, CASP4, BICD2, EBP, KCTD5, OR10AG1, CIBAR1, GLYATL1, ACSM2A, METTL9, LILRA2, CGB1, HM13, PNMT, GOLGA3, PAIP1, ATP5PO, AQP7, FBXW8, MTNR1A, LDB3, GIPC3, HPS1, DOK7, FGF2, AAK1, RCC1L, FRMPD4, PPP2R1B, LCN12, ATP5MK, ARFRP1, PRR23B, MGAT2, FUT6, SPRR2E, EFNB3, CMTM5, UBL5, PARPBP, PLAG1, DOCK9, FANCD2, FAM216A, C1D, ACOT7, HS2ST1, DCSTAMP, MAP7, MTIF3, ERBB2, BEAN1, GDE1, METTL5, ZIC4, WWP2, NPSR1, TMEM54, ELF5, PRLH, RADIL, PCDHB9, VPS53, SPAG9, H2AZ2, WDR25, TAF9, SRC, APOL5, TMEM132B, NSMCE3, LRPPRC, ARL1, ZNF219, GINM1, PRKAR1B, STRBP, CCDC93, SMC2, NRDE2, OPHN1, PTER, SLC25A13, ATP5F1C, CLSTN1, MBIP, SRD5A2, NDST3, TXNL1, PSMA2, TRIM24, PRSS58, SRP14, OPN5, FYB2, THOC7, TTLL4, METAP1D, WWOX, ERGIC1, RAPH1, NRN1L, FMR1NB, GOLGA7, BMP5, PSMD8, TMEM252, COL5A2, DCAF12L2, OSGEPL1, PPP6R3, COX7C, RALGPS1, SLC25A15
Column: NIHMS800476-supplement-2.docx-1-Gene_Symbol

Genes (76): EFNA5, HAPLN1, ANKRD1, PDE2A, TNFAIP3, C19orf33, CNN1, ACKR1, PHLDB1, MAP3K6, SSH1, ACTG2, CALD1, HM13, MT1M, CCDC3, ERRFI1, CCL2, FRAS1, BMP2, HILPDA, SPAG9, AKAP12, PALM, RND1, ICAM1, LMNA, PTPRB, MYOM2, ITPKC, MRAS, CNKSR3, VCAM1, TOB2, RDH13, CXCL3, APOLD1, LDLR, RFLNA, H6PD, MYH11, ACTC1, NPY, SHISAL1, CXCL1, MT1G, MT1X, IL33R, DEPP1, NFKBIA, NUMA1, CDKL3, NEDD9, ARID5A, SLITRK4, ANGPTL4, SLC35B2, ADAM15, HYAL1, GFRA1, SLCO4A1, YPEL2, MAP1B, C2CD4B, FKBP5, HLA-C, FGF13, LYPD2, PCDH12, NFATC1, HSPA6, PLXNA2, PTX3, ABL2, SELE, KCNN4
Column: NIHMS800476-supplement-2.docx-2-Gene_Symbol

Genes (67): MYL4, OLFM4, ANXA5, MNDA, BCL2A1, VNN2, SNCA, CD52, FCGR3B, SESN3, LEF1, DCAF12, S100A9, PPBP, RSAD2, HBM, XAF1, PROK2, EPB41, ADIPOR1, HTATIP2, EPB42, FECH, FYB1, BPGM, HEMGN, CD69, UCP2, TCF7, GYPA, CD48, HBQ1, HBB, TESC, DSC2, TREM1, LYZ, CHI3L1, HBD, CDH13, S100A8, GYPB, ERAP2, RGS10, PTPRC, MXI1, G0S2, STRADB, ALAS2, CA1, IFIT1B, SLC4A1, KRT6A, TENT5C, AHSP, S100A12, H2AC20, CLC, HLA-DRB5, CTSH, GYPC, MKRN1, KRT1, XK, TRIM58, CCL18, MPP1
Column: NIHMS800476-supplement-2.docx-3-Gene_Symbol

Paper: PMC5101152
